Paper: PMC12814358
Source: Rummagene, which extracts columns of genes from supplementary tables. Genes are given as human symbols even where the study used another organism, and not in the table's order.

Column: ja5c19047_si_001.pdf-59-Atom
Genes (8): C5 C3 C7 C9 C6 C4A C2 C12orf57
